Paper: PMC12354353
Source: Rummagene, which extracts columns of genes from supplementary tables. Genes are given as human symbols even where the study used another organism, and not in the table's order.

Column: fbinf-05-1637479.nxml-TABLE_1-Target_gene
Genes (10): CASP3, FOS, CDK2, EGFR, MMP9, CCNA2, MAPK8, JUN, AKT1, SMAD2

Column: fbinf-05-1637479.nxml-TABLE_2-Name
Genes (46): SMAD2, CCNA2, FOXH1, NEDD4L, MAP2K7, ATF2, CDK1, RBL1, SKIL, CDKN1A, MAPK8IP3, TP53, NFATC2, MAPK8, FOS, SKP2, JUN, CCND2, SMAD4, JUND, CCNA1, EP300, CDC20, TGFBR1, CDK2, NFATC1, MAPK8IP1, CCNE1, TRIM33, CCNB1, E2F1, CDC25B, CCND1, GSTP1, MAP2K4, CDC6, MAF, CDT1, ESR1, STAT3, SMURF2, ZFYVE9, MAP3K1, CRK, JUNB, CDKN1B

Column: fbinf-05-1637479.nxml-TABLE_2-Name_1
Genes (45): MMP9, FOSB, BIRC2, HBEGF, VEGFA, CTNNB1, PIK3CA, LCN2, PLCG1, RICTOR, TGFB1, BIRC3, EREG, PHLPP1, EGFR, HSP90AA1, RASA1, XIAP, FOSL2, EGF, TGFA, ATF3, EGR1, MDM2, BATF3, TIMP1, CYCS, CBL, AKT1, IL6, MTOR, CD44, FOXO3, SMAD3, APPL1, PARP1, NOS3, APAF1, TIMP3, FOSL1, SDC1, PLG, DFFA, CDH1, CASP3
